Source: Rummagene, which extracts columns of genes from supplementary tables. Genes are given as human symbols even where the study used another organism, and not in the table's order.

Genes (9): HSPH1, P4HB, HYOU1, HSPA4L, HSPA9, HSPA4, HSPA8, HSP90AB1, HSP90AA1
Column: 41467_2019_10182_MOESM11_ESM.xlsx-Fig_5a-Gene_name
Caption: partner repository with the dataset identifiers PXD011131 and PXD012485. The source data underlying Fig. **2b–f**  Source Data

Genes (1433): UBE4B, TSSC4, NMD3, FCF1, SHMT1, DARS2, CIAO2B, PAXIP1, TRAP1, CTH, HUWE1, TFCP2, ATP6V1G1, IDH3G, HNRNPUL2, IKBKG, CEP44, PTBP3, NAA50, MARCKSL1, SARS2, COPB1, SPTLC2, NUP37, HSP90AA1, RSBN1L, DCK, DLST, PWP1, MACF1, DNAJC21, CTNNA2, IPO9, SRP54, KLC1, TP53I3, GLOD4, EXOSC5, RPL18A, ACTL6A, MCM2, MORC2, SAFB, MYH9, NUDT5, DOCK7, UBA2, SNX4, NUP155, CDC34, LARP4B, MAGI3, ATG4B, PFKM, FABP5, TRIM33, SRI, ERO1A, UBE2L3, TOR1AIP2, PLAA, MRPL42, UBE2Z, USO1, TPR, SACS, CTNND1, TRAFD1, MRTO4, BICD2, HDGF, GTF2I, KRR1, PSMD9, SMARCA5, EIF3B, SLTM, GLO1, DIAPH1, HAGH, RIPOR1, DYNLL2, BZW1, RPS3, MTPAP, CTR9, GPD2, SINHCAF, COPG2, MRPL2, STUB1, PSMB3, LAMC1, TRIM27, PHC2, PSMD10, MYG1, PYGB, EPM2AIP1, PODXL2, SPTLC1, LONP1, VAT1L, NOP58, CHD4, XPOT, CPSF1, UBR3, ANXA4, ANAPC1, MCCC1, PPP4R1, RNASEH2A, TPP2, AIP, ARHGEF1, COPS7B, MAT2A, MRPS18A, PRMT1, NF1, ARL6IP1, INA, TKT, SARM1, ZC3HAV1, EIF2S1, LARS1, VPS36, AP3D1, NSL1, HNRNPUL1, VPS4B, UBA6, RABGAP1L, COPS2, PPA2, ZC3H14, PRMT5, SHD, CRBN, RABGGTA, ZNF579, ATE1, BROX, OXCT1, UBE2Q1, HSPA2, DNAJB4, PARK7, M6PR, HSPA5, DHTKD1, PDCD4, ZC3H4, MRPL32, TTC1, ARCN1, TBL2, PARP1, XPC, MAD1L1, ERH, MGA, SRPK1, BORCS5, USP14, PRKAA1, MID1, ARID2, RO60, COMMD9, GCLC, KPNA4, ELOA, NUP188, PDLIM1, RUVBL1, ATAD1, VPS35, RDH14, ATG3, PPP1R9B, MRPS30, GNG12, DR1, SIN3A, PSMA6, ELP2, IMMT, BCKDHA, SEPTIN7, ATRX, PDHA1, HSPD1, DHX16, PCNA, NIT1, AAK1, EPRS1, RSF1, RBM28, ADISSP, ARVCF, STK10, PYCR3, UBE3A, RPA3, RDH11, XPO7, RPL11, NELFB, PNP, GMIP, MCM4, SLC25A24, FOXK1, PALLD, TRMT1, PAK2, VIRMA, UBE2G2, ILK, TIMELESS, CERS4, PDHB, PGK1, BUB3, HSPH1, ESD, ACTN1, SENP3, ADH5, BPTF, TNPO3, RAB3GAP2, PTGR2, SEC23B, MMAB, KIF20B, EFTUD2, SAP30BP, CHAC2, MCM5, GET3, LSM4, POLR3A, DDAH1, CCZ1B, PIK3C3, RPL5, ANLN, DKC1, TFPI2, GALK2, LAP3, PSMD2, MSANTD2, ARHGAP17, GEMIN7, IPO5, GDI1, AGAP1, STAG1, IRF2BPL, ME2, FMNL3, ETHE1, CENPF, DYNC1LI2, VPS41, STIP1, SMARCA1, KIF5B, KBTBD2, PTRH1, HBS1L, KBTBD11, DNPEP, MFN2, CALR, MTMR14, CGGBP1, CRYZ, COPA, RPS6, NFATC4, UGDH, ALKBH2, RPL8, DROSHA, SND1, RAB35, VCP, FASTKD4, HMBOX1, PCK2, FKBP4, ATXN10, ADAR, PPIP5K2, DNAJC9, FLAD1, ARMC6, POLB, DIS3L2, DUSP3, PELP1, TMEM184B, ASNS, AP2B1, QDPR, GTF3C4, XAB2, UCHL1, SLC30A7, MRPL39, ECH1, LUC7L2, ATAD2B, ACTL6B, COPG1, NUMA1, CPD, CARS1, MGST3, PSMD13, ECPAS, NONO, LTA4H, IGF2BP3, NEXN, PRKCSH, APOO, PBRM1, GNB4, SKIC8, CSNK1D, SIK3, NAPA, AP1B1, RNF5, DBR1, ROCK2, EBNA1BP2, DTWD2, CHMP6, CAPN1, HSPA4L, LIG1, ABCE1, LIN7C, BKGD, DST, ABAT, PPP1R7, RIMOC1, TLN2, HOOK3, CLASP1, RPL12, TSPYL5, BUD31, EEF1D, PLEC, PMVK, IDH1, ECHS1, UNC45A, SEC24C, PRR3, CUX1, RPS2, PRKDC, ZMYM2, SNAPIN, RPS11, RAVER1, SART1, ALDH5A1, HSDL2, CSTF2, NNT, IFIT5, RPS17, TNPO2, YWHAE, PPP1R12C, GSE1, DFFA, ALDH16A1, SNRPG, XRCC1, ANXA7, RRM1, IARS1, KANK2, UBA1, MED15, WDR5, MFN1, TACC3, HDGFL2, FEN1, NUP85, SEC24D, TPI1, DPP3, DDX39A, MTCH1, DOCK10, MED28, AP2A2, TRRAP, MYBBP1A, AKR1B1, MDN1, FADS1, LMNB1, LRRC59, LSM7, HTT, SRM, DAP3, MATR3, FASN, TBCD, SDHA, LETM1, ODF2, ANP32E, OSBPL8, SAC3D1, ALDH7A1, CSE1L, MRPL44, NARS1, GMPPB, PFKP, DDB1, PTBP1, SSRP1, FTSJ3, METAP2, YWHAB, POP1, VDAC2, PPP1R14B, PIP4P1, NUP205, CTDP1, PEX11B, ELP1, REPIN1, HK2, PSMB6, GOSR1, MAP1B, SIPA1L3, HNRNPF, NUDT2, SH3PXD2B, RBM14, TJP1, PSMC6, GNG2, HNRNPA2B1, ZNRD2, TOP1, LDHB, DDX47, PNO1, RPL32, ARHGEF7, CANX, SRP68, CFL1, ERP44, TIPRL, SLC25A22, DYNLL1, XRCC6, PEPD, CPNE3, AIMP1, PPM1A, TERF2IP, IPO4, SPTAN1, FADD, SEC62, COASY, COG7, RTL1, GUSB, CCT7, PATZ1, GART, SEPTIN11, NIT2, LUC7L3, DBH, RPL30, LRPPRC, BYSL, INTS13, EZH2, USP11, CYP20A1, RTCA, MTHFD1, WDR54, PFDN5, CTSB, CDC37, ATP1A1, GNL3L, EIF2S2, EIF6, SMG6, MAPRE1, SRPRA, GOSR2, VAT1, ENO1, ERI1, UBR4, MDH2, HACL2, METTL16, TLN1, ISL1, STRAP, PM20D2, DHRS11, MSH6, DDX46, TBCA, MED24, DNAJC2, GRSF1, MMUT, NUP50, DBN1, EXOSC7, ARPC1B, CPSF2, GNAO1, SWAP70, RHOB, HNRNPLL, SRBD1, HGS, KPNA3, MAT2B, PRIM2, IPO7, NIPSNAP1, PRPF8, EPS15, GSS, RAI1, MTX3, PA2G4, NUP160, FTO, IMPDH2, LAMB1, POLR2F, STAM, MRPL47, DNAJC10, MTX1, NDUFS2, RPS14, SEPTIN6, EIF1B, HMGB2, NAP1L1, IQGAP1, NT5DC1, SBF1, RABGAP1, VDAC3, HSD17B10, HINT1, RFC5, THOC1, RUVBL2, DHX57, BCKDHB, RAB32, LMO7, NFYB, MIF, ACLY, BPNT1, QTRT2, PPME1, ATP2A2, CPPED1, PRPF19, DDAH2, RANBP2, CBX1, EMC8, PSMA1, PAFAH1B1, HMBS, RARS1, STK38L, RBM22, GLMN, SUGP2, FNDC3A, IST1, IMPA1, GPT2, PSMD6, ALDOA, SBDS, CDC42, PMPCB, LAMTOR2, KTN1, CYRIB, SPATS2L, RPA1, STIM1, RAN, RPSA, RPL24, SH3BP1, PSMD3, ISYNA1, XRCC5, RRP12, PLCB3, HEATR1, PSMA7, PCBP1, PHF14, AK2, BANF1, SMC1A, PEX19, MTX2, TELO2, NCAPD2, PSMD12, FDFT1, TRAPPC12, OXA1L, MAOB, UTP6, ATG16L1, MSH2, SNRPD3, RPS20, RPS16, PTBP2, CPNE1, WASL, HSPBP1, HSPA4, KLC2, PPP3R1, GNAI1, ATIC, RNPEP, SPECC1, MTREX, DTYMK, CNBP, HARS2, STX10, AP3M1, HK1, TNPO1, ADNP, NOL4L, LANCL1, PARP2, UCHL3, ENAH, RAD50, RMDN2, SRSF6, HEXA, FSD1, HSPA8, COQ9, PRPSAP1, EXOSC2, HMGB1, U2AF2, SRRT, LSS, CTNNBL1, BRD3, RAP1GDS1, RAB3GAP1, EIF2B1, MYCBP2, PREP, PPAN, PSMD4, CPSF6, AIRIM, KPNB1, PIMREG, MYO6, PPIL1, EHHADH, TAGLN2, DIS3, ATP6V0D1, EXOSC6, INTS3, SNX6, ALDH6A1, HNRNPU, CTPS1, CFL2, UFD1, UBE2I, SAFB2, EIF3M, MBNL1, ETFB, STAMBP, CDK6, NVL, NUCLEOLIN, RECQL, DPYSL3, GOT2, UBR7, QTRT1, TAF6, VPS16, SEC63, RPLP0, DHX15, HNRNPM, GTF2B, DARS1, COPE, PACSIN2, LPIN1, TAGLN3, MACROH2A2, KARS1, UHRF1, PKM, DNAJC1, TPM4, CTSC, DDX27, CPSF3, KIF5C, FNBP1, CTNNA1, CAND1, RANBP6, SYNE2, SPATS2, RACK1, UMPS, RPL3, MRPL11, GTPBP4, ZNF346, HDAC1, RASA1, FUS, ELAVL3, NSA2, NAA15, AP5S1, LUC7L, NAT10, RHOT2, PTP4A2, GANAB, FH, SON, CHD7, NSUN2, TBCC, RFC4, PTGES3, DPYSL4, PSMG4, CCT2, CBR1, ANP32A, MAPK1, POLD2, GAPDH, MAPK12, PHAX, PUDP, HPRT1, MRPS9, PPP2CA, SMS, CKB, RSL1D1, DDX56, NPEPPS, PMS2, DDX59, TUBGCP3, CNTNAP1, AP1G1, EIF4G1, THY1, CBX5, GNB2, MTURN, CLTB, IRGQ, ATP6V1A, RAP1A, IPO13, RBM8A, ALDH2, PUF60, STAT3, FANCI, NUDCD1, ALCAM, SART3, RIC8A, BMS1, STXBP3, PCBP2, METTL13, CNP, EIF3H, GFUS, CUL3, BOP1, SLC4A1AP, FBXL18, RAB3C, PGM2, PPIH, RBM26, TRIO, HSPB7, MCM6, DDX23, ELMO2, EFL1, PCMT1, POGZ, LIMD2, CUTA, DNAJA1, CAMK2D, TTLL12, EXOSC10, NELFCD, GTF3C5, OTUB1, HMGB3, UPF1, IDH2, TRIP13, HGH1, PELO, ELOB, SORD, AP2A1, ALAD, RALBP1, TSNAX, ZMIZ1, HSP90B1, BRD2, NCBP2AS2, GPS1, DNAJC7, FAF2, CKAP5, PRPF38A, SRP19, SPTBN2, RPL35A, OGDH, DDX39B, RANBP1, TAGLN, POLR2A, CDC5L, HNRNPA3, BLMH, DUT, TSFM, MDH1, EXOSC4, PPM1B, ACP2, SSB, RCC2, PSMD11, DYNC1H1, PDLIM5, PCID2, UBA5, RNH1, CIAPIN1, FUBP1, PPOX, AKT1, FARSB, GTF3C1, CUL5, CTPS2, EIF4G3, EIF3I, BSG, GRIPAP1, AGO2, FHL1, PSMB1, ZNF706, NOP2, HDLBP, GCSH, DCHS1, RNGTT, RPL14, GNAI3, HID1, MMS19, UBR5, SMG1, RBM27, SH3GLB2, WAPL, EEF1B2, TARS1, FBXO2, SRSF3, NPM3, NEMP1, NCAPG, DDX24, LIAT1, G6PD, DHCR24, SMARCD1, GMPS, NDC1, PPIA, CKAP4, OXSR1, RPRD1A, PRKAR1A, LMNB2, ATP5PB, SH3BP5L, DCTN1, TFIP11, LLGL1, USP4, PLIN3, CCT4, LAS1L, EIF3G, YARS1, SCCPDH, PGD, ARID1A, MIEN1, NXF1, TBCB, IDH3A, ACADVL, NTAQ1, BLVRB, ITPA, ELMO1, KIF21A, RPS12, NOAZFP, PDCD2, ALDH3A2, PLCG1, NUP93, ACTR2, THTPA, HARS1, MAP1A, ACAT2, RPL4, P4HA2, DNTTIP1, NSDHL, CHTF18, LIN9, BLOC1S2, CCT3, ABCC1, MYO19, HSPA1B, PTK7, MRPL1, XPO1, EXOC6B, SUPT6H, COPS3, DPYSL2, NUTF2, HNRNPA0, ACY1, SPTBN1, PSMD5, STX7, PLS3, PRPF4, SCRN1, ATP1A3, PTRH2, CUL4A, CSTF3, EZR, UNC13D, PSMC3, VIM, EXOC8, EIF3D, BTAF1, RPL23, FLNA, MRPS25, SUGT1, PRDX2, DNM1L, CLTC, RNF114, MVK, YWHAQ, RPRD1B, TPPP3, PUM3, CSRP1, UGP2, CAND2, EIF1, TP53BP1, DPYSL5, CHLSN, ANXA6, HEATR5B, MYO1B, GPN3, NAMPT, SCML2, TCP1, DICER1, COTL1, CDK5RAP3, GSK3A, NUP88, RAE1, THOC7, ENO2, BORCS6, NFS1, AGPS, AARS1, TSLIG3B, PFAS, CDC42BPB, CLTA, NPLOC4, TRIM28, STX18, POLR2B, SH3GL1, ZCCHC8, NCAPD3, PC, HEATR6, EIF5, FCSK, ASRGL1, CSTF1, CCT5, SMCHD1, PPP2R1A, ACP1, PLCB4, LACTB2, ADPRS, PPM1F, DHX36, RNF40, WDR26, AK1, TUT1, HIP1, GLUL, TRIM24, RPS23, RPS4X, ZFR, GPAT4, ATP13A1, ANP32B, DCUN1D5, ALDH9A1, DHX9, IDI1, MCM7, RANGAP1, NOC2L, XPNPEP1, PFN1, HADHA, NDUFS1, RHOG, PDS5A, DAZAP1, TTI2, ANK2, TPT1, EIF4H, RAI14, SNRNP200, RAD51, BIRC6, RUFY3, COG3, CTSD, SEC31A, ZC3H13, SRP9, PAICS, RRBP1, FLNC, TKFC, EWSR1, BCAT1, CS, U2SURP, CMAS, PPA1, UQCRC1, CAP1, ACTR3, MRPL10, PHIP, MED12, GABPB1, CHID1, VTA1, UQCC2, EML4, RRP1, CAD, RUSF1, DHX30, ANXA2, MAPK14, DLAT, STXBP1, FKBP8, GCDH, STX12, RPE, HCCS, VAPA, ABI2, ABRAXAS2, UFL1, TRMT112, SF3A3, CHMP5, HADHB, HSPA9, DAXX, STK32C, PSIP1, CLASP2, GLTP, XPO5, UBA3, STK26, HSD17B12, DDX1, CENPC, FDPS, KNTC1, EIF4G2, ZNF787, SMAD2, COMMD3, GCN1, RBMS3, CUL1, DOCK1, CCAR2, TTC39C, PRKAR2B, EDC4, UBE2O, GLDC, SDHB, NDUFV1, PPP5C, NDUFA5, TUBB3, CAPZA2, APRT, PDXDC1, PGM2L1, ACSL1, RAD21, HDAC3, PSAT1, FAM91A1, PPP2R5E, PPM1G, TATDN1, C1orf122, S100A8, UBE2K, CNN2, DRAP1, RPS8, OGT, STOML2, PCBP3, CTCF, DCAF16, TBCE, AEBP2, EEF1G, EDC3, RBP1, MRM3, CWC22, NEK9, RBFA, GGH, NUBP1, EEF2, YWHAZ, VPS28, THUMPD1, PNMA1, GTPBP3, PHF5A, COPS7A, HNRNPL, SUPT16H, ZNF326, AIMP2, PDIA3, ABCF1, LTN1, SP4, CAPN2, HNRNPH1, SF3A2, ABI1, EIF3A, LSM6, KHSRP, WDR12, ARFGEF1, UTP20, GPX1, SAE1, RIF1, PPP1R12A, RNF113A, PDCD11, SF3B1, PGAM1, NOL3, POLR2E, DDX5, ABHD10, GIT1, GGA1, SKIC2, METAP1, GFPT1, HCFC1, VCL, SNRPC, ELAC2, GDI2, THOC2, PTPA, DPF2, EXOC1, WDR73, PAPSS1, HSP90AB1, MACROH2A1, VAC14, RPL36, GPX4, RBM42, ITGA2, GLS, RABAC1, FSCN1, FAHD1, ACSL3, VARS1, ILF3, TOMM70, YWHAH, UBE2N, GNL1, TALDO1, PRPF31, LGALS1, CACYBP, GLYR1, TCERG1, COPS4, PPID, QPRT, PES1, VPS4A, FLNB, PSMC2, MCM3, TXNDC12, NOC3L, SRSF1, RPS5, BRD4, PSMC1, VPS51, LIG3, PDCD6IP, ACTN4, FLII, PSMB2, RFC3, SNRPF, APAF1, XPO4, EIF2A, PRDX4, IRF2BP1, CRIPT, IMPDH1, GSK3B, MLLT6, GADD45GIP1, HNRNPK, CAPNS1, TTR, EXOSC3, NIPBL, BLVRA, SP1, BEND3, CLIC1, PHGDH, NIPSNAP2, ZNF397, NAXE, ATP1B1, DSTN, PPP6R3, DEK, SHMT2, SNRPE, ANKFY1, ADO, SMC4, TACO1, DLD, KYAT3, NLN, NRBP1, HECTD1, CARS2, ADGRL2, ZGPAT, PCBP4, NCAPH, TSC2, RPL7A, SKP1, PRDX6, PRPF6, RAVER2, PLRG1, STAG2, YWHAG, GOLGB1, RPP25L, MAP1S, DNAJB1, DENR, PRDX5, NOL6, ANXA5, CCT8, HDAC2, RPS3A, ZW10, CRMP1, MRPS5, EMILIN1, SRP72, NCOA2, CYC1, TOPBP1, PRPF3, MCM3AP, SUPT5H, TTI1, NCBP1, CBX3, KIFAP3, GNA13, DUS3L, HYOU1, PPP2CB
Column: 41467_2019_10182_MOESM9_ESM.xlsx-6b-Unnamed_1
Caption: four orders of magnitude of the dynamic rage of the SH-SY5Y proteome (Supplementary Data **6**)  Supplementary Data 6

Paper: PMC6522481
